Gene lists read by software from the paper's tables and supplementary files (Rummagene). Names were converted to human gene symbols, whatever the organism studied; row order is not kept.

Genes (16): HRG, AZGP1, APOH, FN1, PPBP, APOC3, LPA, XPNPEP1, CFHR1, PZP, MRS2, APOB, APOA1, SERPINF1, APOC1, APOA4
Column: 12885_2022_9960_MOESM1_ESM.xlsx-Supplementary_Table_5-Unnamed_1
Caption: as fixed field intensity-modulated radiation therapy (IMRT) 50.6 Gy to the tumor bed and 4**1**  Additional file 1: Supplementary Table 1. Clinical features of serum samples for iTRAQ experiment. Supplementary Table 2. Clinical features of tested serum samples. Supplementary Table 3. List of proteins identified and quantified across all the individual sera samples. Supplementary Table 4. List of significant differential proteins between different groups identified by iTRAQ. Supplementary Table 5. The pepetides used for quantification: characteristics and performance. Supplementary Table 6. The importance of each feature in predition model

Paper: PMC9361520
